Gene lists read by software from the paper's tables and supplementary files (Rummagene). Names were converted to human gene symbols, whatever the organism studied; row order is not kept.

Genes (1924): MBD5 PPP6R2 PDE7B ERVV-1 PON3 BMP2K DRG1 LGALSL HSD3B2 ASPHD2 METTL18 RBM20 BPTF DPH2 BAG4 ICE2 PCDHA6 PCDHA5 FRMD6 GSPT1 GMPR NDUFA7 PGBD4 F2 RRBP1 RNF180 TUBGCP4 CNOT4 IER5 SDR9C7 STK35 ITGB1BP1 ARMH4 GALNT5 TMEM128 SLMAP LYLDT1 ZCCHC4 MACC1 VSNL1 TRIM72 MMD SFRP4 TENT5D EPB41L3 RABL3 ZNF208 ZNF268 ABHD10 KCNMB4 CABP4 HTR7 GABRG3 ZNF37A PRDM5 CLDN22 DIAPH2 PRPS1 GNG11 STAT5B GRK5 PC INTS8 GON7 AADACL3 ZNF784 RBIS FBXO11 LRTM2 FBXW11 RUNX1T1 KPNA5 RRP1 UBASH3B NMUR2 NOL7 IARS2 SLC38A4 TBX18 HLA-DOB HOXA10 CHL1 DAPP1 GP1BA COA7 RRAGC USP28 TMEM135 RARB APLNR CNKSR2 JMJD6 CNOT6 GABBR2 POLI BRAP MMP25 PILRB LIN54 CLNS1A TMEM44 NFAM1 PTCH1 CHD1 SSH1 GLS KCNK3 CCDC43 TFPI2 UTP25 ESRP1 IP6K3 RCSD1 METTL25 RASSF3 CNOT7 SH2D4A HLA-DQA1 PRKCA SH2D3C MIGA1 BGLAP TCERG1 ATRX ELOC LIMA1 FADD SYT11 MLH3 GADL1 KDELR1 DRG2 A2M ZNHIT6 KIAA1958 S100PBP ZNF799 TMEM161B INSM2 MARK4 AFAP1L1 SNX4 YARS2 DCLK3 LRRC71 LYPD6 UTP15 GALNT2 KLF7 OR1S1 MOSPD1 B3GNT7 MOB3C EYA3 TMEM181 MDGA1 CNTNAP5 PLEKHH2 GPR180 UGDH IL7R SMIM36 FZD8 PAX3 ITGA2 OR9I1 MDP1 PLAC8 KPTN CD3G PPP1R13B CADPS2 ZNF331 CDH4 STEAP3 PTN KIF11 AHSG CACNA1H ZNF671 ZDHHC20 PPP2R2D RBL2 FAM229B CHAF1B AFF2 CDC14B FLG2 RFC5 TIMM10B ATF7IP2 COMTD1 FBXO32 FST HS3ST3B1 FERRY3 NOTCH3 PHF20 RIF1 CCDC93 CARD8 TAS2R5 ORC6 KLHL14 OR4S2 GBP1 HAND2 PCDHA3 LCK NEUROD4 FOXE3 PLOD1 CHST2 PRPSAP1 ZMAT1 CNTNAP3 CTBS CYRIB SH2B3 LAYN OR14I1 ANKRD49 COX7C SAMD1 NPY1R PDE3B CEP135 CLIC4 SAPCD2 AMPH LDHC RNF150 KLHL11 PPP1R21 LRP2 SCN1A AGO3 TEX19 SLC41A1 OR4M1 TANGO2 TSC1 ZNF213 ST8SIA6 TOM1L1 PATE1 GPR19 ISCA2 ARHGAP42 ILDR2 SBF2 SOBP TMEM101 TTC5 SEC23IP HSPA14 NT5C2 DDX55 NUP98 CYP2A13 TICAM2 RAB31 MECOM CD8B2 AGTR2 SPAAR DHRSX EIF3I KBTBD2 PSMB11 SCN8A NOPCHAP1 ZRANB1 UBE2D4 OR51A4 SNX9 SMAGP BTG1 DRD1 SLC47A2 SELP SEMA6D ARID5B MATN1 DSG1 KRTAP4-6 HNRNPA2B1 TECTB KBTBD6 ZNF697 ZBTB16 MTCP1 DEFB125 SOS1 CCNG2 DNM3 APOL3 PLEKHA3 SEMA5A STRN CAMSAP1 CD300LD SERPINB10 VTI1B CCP110 ELAVL3 DCDC1 CSMD3 NWD2 CREBZF BUD13 ENOSF1 DCP2 CASP7 RIC8A SCARB2 SLC10A1 ITPR2 KCNJ13 PTER ZNF550 PCDHA8 STAG1 ANO5 HAVCR2 POPDC2 TXNL4A GPRASP3 CERS3 IST1 MMGT1 CEACAM8 PRR3 ARHGEF3 DHRS4L2 UPB1 GMPPB CLEC2D NRK BIVM GNAI1 SP8 GOLGA8A OTULIN ZNF708 CLASP1 EML1 B3GALNT2 YEATS2 FBN2 DHRS7B ANKRD63 ARHGEF4 TAX1BP1 C17orf78 MIX23 OR5AN1 GYS2 RAD21L1 UBQLN2 ZFP1 FOXK2 LAPTM4B SLC16A12 NHLRC2 SLC2A4 BCL2L13 INSYN2B MOCS3 PGM2 ENO1 EXD2 IVNS1ABP FGF12 GIT2 MRRF MEAF6 SIX2 CDCA7 VPS50 GRIN3A CALD1 SYNJ2BP FAM234B GK SKIL ZNF75A OSTF1 HOPX A1BG UBR1 EFNB2 EEF2KMT TOR1AIP2 URB1 BEND4 ITGB3BP GNA14 KLHL18 TGFB3 TRIR DAAM1 ZNF181 CREM KANK1 UCN3 MAP3K1 TIMM44 TMEM184B NPPA XPOT GPR158 TOE1 ZNF14 PABIR1 ZNF74 ZFP36L1 CCT2 GLMN CKAP4 PABPN1 KCNN3 CUTC SHOX2 CHST12 PRKG2 ARHGEF33 TMEM243 PXK DTWD1 ABHD11 ANP32E CALML4 SPINT2 MPV17L2 DRC5 MYCBP2 HLTF AKAP13 CSN2 CRNKL1 WDFY3 BICDL1 CLVS1 GEMIN2 NUFIP2 P4HA1 HTR5A MED26 SPCS1 ACAA2 GRB10 MPDZ COMT FBXW2 PDE1C KIAA1191 CCDC85A ESAM MTMR6 GBX2 LONRF3 PPM1D C5AR1 CXXC5 PCYOX1L POU1F1 PCDHAC2 KIAA1671 MEIS1 RAP2A SCML4 RNF170 CCDC6 NCAN KANSL1L OR11H4 GXYLT1 CDO1 TRUB1 BCL3 NUP153 SMIM31 KPNA4 CCDC141 OR4A15 LFNG AP5S1 ZIC2 PMM1 MGST2 SPR SLC30A7 OR10K1 ZNF487 ERMP1 RBM48 SLC35F6 ZDHHC9 DMP1 SLCO2B1 ABCB11 HNF1B PRKN G3BP2 MGAT1 PHF20L1 AP1S2 EPCAM THOC5 ALDH7A1 HEATR6 TENM3 SPRY3 PCP4L1 SLC37A1 PXDN TPRA1 GRM6 TAL1 GLRX3 SNX13 NIPBL BTNL3 BRCA2 DLG1 PPP4R2 SNCAIP RAVER2 DLG2 OR8K3 FKBP6 CALR RETREG3 ITIH4 SYNPR CYP27B1 TOMM40L UBR5 PROX2 CYP1B1 AP3M2 GOLGA8R ZNF518A USP46 MSRB3 INSIG1 SH3GL1 ARPC3 PANK3 CLEC9A NOX1 COLEC10 ZNF223 CXCL12 MAP4K5 CD46 NAA50 BCL2 TTC22 EZHIP RCL1 SH2D4B GDPD5 AHCYL1 ZSCAN32 OXGR1 TBC1D16 PFDN4 CELF6 PLXDC2 TRIM55 CHD6 ZNF397 CELA2A NRBF2 MDM4 TMED4 DIXDC1 DPP4 WDR70 KHDC4 BMPR2 TAB3 MTOR MFSD1 NUP50 GOLPH3 CACHD1 SFT2D2 MYOCD OR4D1 OTC GABARAPL1 KCNJ10 COXFA4L2 PDS5A SMG1 SMIM19 SLC12A3 CALCR ZBTB8B OTOR FAM162B MALT1 SPOPL ABHD17C CDH17 SMG7 IKZF4 TRAT1 HTR1F CCNF COL22A1 PSG7 TMEM169 PMF1-BGLAP EPGN ERBB3 AGPAT3 SSX2IP FAS STK25 BLOC1S1 DCUN1D2 KNTC1 NR2F1 CYP2R1 ZNF583 GANC COL6A6 PIN4 SUPT20H TRMU EIF4EBP2 NDFIP2 SENP5 GJD3 ADGRG6 ABHD8 ABCF2 LOXL4 SLC14A2 CTDSPL2 TACC1 EXOC3 ESD BAK1 R3HDM2 RASA2 HSPA12B OSBPL2 ARHGEF40 NADK TOP2A KHDRBS1 ICAM1 QPRT CXCL13 ANKRD50 OMA1 SULF1 SOST TENM4 ZNF625 KCNK2 DGKG NDNF RHNO1 ZFR2 CSTB TOP3A ATP10A GATA6 FCAR ALG2 RPL36 MRPL50 C21orf91 WDR47 BCL6B MRPS18C ATP6V1D TGFBR1 CASKIN2 EPDR1 LMO2 THUMPD2 SLC25A53 FHIP2A FAM111A S1PR3 ATG101 DHFR RAPH1 PABPC1L2B COG1 EPHB2 PEX3 LRRC4 MESP1 AMOTL2 IRAG1 IL17A BACH1 PLA2G5 LASP1NB ADGRF4 ANKRD26 SFMBT1 GTF2A2 KIAA2012 NDUFA9 TK2 TIPE2 TPST1 STK33 ARL15 MCHR1 TULP3 OR2G6 MFSD6 GJA1 ZNF91 ANK3 DHX40 DNAJC21 SLC25A36 CDC25B RGS9 ADAMTS15 LGI3 TMEM236 SMIM8 SIK2 TRPA1 IL2RA MICB MPPED2 MAGEB10 CHURC1 PPIG DLL4 TCEAL7 LYRM9 PARD3 MC2R CRLF3 PLXDC1 ZNF394 SLA RTL8C C8orf48 JADE1 MARCHF1 CCHCR1 CNNM4 ABCA1 ZNF382 ACAP2 SRD5A2 PRMT5 ZNF750 STARD5 DIP2B JPH4 BCL2L2-PABPN1 CYP2C8 PPP1R3B SPP1 SAMD15 FAM47E-STBD1 SLC14A1 ARFGEF3 GAS2L2 CTLA4 CHMP4A ATPAF1 C6orf141 SENP7 DPY19L2 MTAP PPP1R12A ENTHD1 RFX2 TMPRSS5 COPS2 ALDOC ENPP1 XYLT2 FITM2 C8orf33 MED13L PHC2 RREB1 ZNF704 CSF1 GMCL1 TBC1D14 SLC44A3 MCU PLIN1 WFIKKN2 MAB21L2 CDCP1 CSF2 LRRC75B RPL29 CNOT2 BATF BLVRA CEACAM6 PRKG1 TBL2 SMIM10 AGA RALGAPB IL10RA ARHGAP24 ZBTB43 COL18A1 FADS1 SPPL3 TMEM38B TWIST1 CCDC3 EOGT SNRPF CD2AP DOCK3 B3GAT3 TIMM8A LRRC28 IER5L SLC2A3 THOC3 FNBP1 CDCA5 EPCIP FZD3 CLDN19 INSL4 EPM2A RPS27A ZDHHC13 FAN1 EEF1AKMT4 ZNF277 RNASEH2B PROSER1 EIF2AK3 MKLN1 CDV3 INIP GALNT11 THEMIS SLC15A2 RNF34 REG4 SLC25A21 ACACA HLA-DRB5 MBNL3 ADHFE1 ZFP92 LGALS8 CCL16 PTCD3 CTNNA3 OR6P1 GORAB NRXN3 CACTIN PPP1R3A CCDC13 NALCN TRPV1 GPR107 CACNG4 NLRP9 FGA IRX2 TOMM22 ELP5 STN1 GOLGA8N PACRG OR2L2 GTF3C4 LMX1A TREM1 ANKRD54 KRTAP2-3 SH3RF2 PCDHA7 TRIP4 H3-3B ASCC3 IL20RB SEC31B CSNK1A1 TIPE1 ZNF25 SEM1 NODAL CMPK2 OCRL ABCA12 MS4A15 CACNA2D4 CCDC102B GRAP2 SHANK3 PRKACB KNG1 OSER1 ZNF695 PTBP3 OLR1 GALNT13 ERP44 MINAR1 IGF1R TEDDM1 HCFC1R1 FREM1 EML6 MCUB JPH1 SLC25A11 EEIG2 RAB2A ADCY7 ASB8 N4BP3 MYLK4 FMN1 TCF24 ZFAND4 PRDM11 IFRD2 SLCO1B3 HNRNPU NCKAP5 ACTN4 SCPEP1 VPS37A ELMOD2 GPATCH2 TSLIG2 PDE3A ITPRID1 DIRAS2 ETFBKMT RAPGEF6 TIMELESS OR4N2 POLK NDC1 LAMC1 PRICKLE1 RBM18 JAM3 MFAP3L NPR3 PHF2 POLDIP2 TMEM203 DNAJC11 STAM2 WDR53 PDS5B ZNF253 CD28 EPM2AIP1 CLMP RBP2 ZBTB7A GOLGA6L2 GTPBP8 TRIM37 PCDHA4 NIPAL1 RAB8B ZNF10 ITGBL1 PCDHAC1 COMMD3-BMI1 SLC49A4 MAN2A2 NFKBIE ZDHHC15 WDFY4 ZNF585B TAF1D SPART PRTN3 FBRS RALB LONP2 SEMA4G LRP6 NR3C1 HLA-DPA1 ELOVL4 P2RX1 SERBP1 NKAIN2 SNRNP27 TMEM268 YIPF4 ZDHHC16 DDX4 MAPK13 DCHS1 DZIP1L LSM6 MAP3K8 IFNK PRKACA PLAGL1 CLTC NOL4 GATAD2B BLZF1 SLC37A4 E2F3 ZFAND5 ELOVL2 SLC22A15 B3GALT1 FOSL1 MGRN1 KCTD1 MAMLD1 PAX6 ATL3 ACADSB WDR3 CSTF1 MRPS30 ZSCAN16 ZNF566 RHPN1 TMEM39A TSBP1 PCNX1 C11orf98 TGOLN2 WBP2NL WDFY2 SHLD1 STX16 SSC5D ZNF555 C10orf62 CASC3 BOLA3 AKAP10 PPM1L SRPX2 SEMA4C GRIN2A TCF12 CPLANE1 RBPJ RMDN1 NOAZFP RNASEH2A KRR1 SGTB GOLGA8T SLC16A9 GHITM AFF1 SHROOM2 CYB5B CORO1C MSH3 PPP1R2B DUSP15 DYM DOP1B STAC LILRB5 BBS7 TTC23L ALDH5A1 AVPR1A SOX12 PRRG4 RET C17orf100 LPAR5 MSH6 DNAJB7 ABRAXAS2 SLC6A4 INVS RCOR2 POLE3 PRR33 ZNF682 ZNF285 COX7A2L ACAT1 ATP2B1 GDA TLCD2 MAS1 CLEC16A DENND5A L2HGDH LY6K SNRPD1 GIN1 DEPDC5 LTBP1 TREML4 HEXIM2 ACAD8 EID2 PSMD5 CPAP SLX4IP PASK BTC USP8 PAK2 CYBRD1 EDEM1 C7orf25 SLA2 CENPU BOD1L1 PGCKA1 FBXO47 PHIP FTSJ3 TMC3 GOLGA7B ELAC1 RBM41 FANCC PPP1R42 WDR7 ALKBH6 RIN2 RAB12 RBM46 GOLGA6L7 WDR5 CEP44 HARBI1 MFSD8 CD180 PITX2 GSTM3 SPMIP7 SPACA9 SLC9B1 SHCBP1 IL2RG AMER1 F2R TNFRSF10A RAB8A MSH2 GCA NRP2 PDGFRL GTF2E1 GPR25 FUT3 FAM32A IL1R1 HNRNPA3 WDR89 POLR2C H2AZ1 UBA6 VAV3 TBX19 ETS2 KLRB1 TCEA1 JPH3 ARHGEF10 TXNRD1 TMEM95 TMEM231 GPC5 POU5F2 RNF41 SYK LBHD1 UTRN MT1F DDX6 DPY30 SUDS3 BCAS1 RHBDL3 ZNF160 TRIM11 ABLIM2 POLR3E SCN9A PDE1A POLR3B CRLS1 ARL11 SIAH1 ZSWIM9 ATG4C USP14 SLC5A7 XPC FUT9 RPS10-NUDT3 BSND FCRL4 SNRPB2 DCHS2 ZNF420 TFCP2L1 LIN9 DYNLL1 YY2 RNF222 ASAP1 CORO2B GATAD2A EXOSC3 TXNDC15 UBA5 PTPRC SESN3 FSAF1 KLHL20 FEM1C PPP1R3D PCDHA13 LY9 SPMIP2 DUSP28 PEX10 PLBD2 CELA2B CNNM1 SUCO PIGK P2RY12 USP39 SEC63 ZWINT RGL2 PLCD3 JARID2 SAMD5 SLC5A12 PTGS2 GABPA LPCAT1 TNFSF13B GABPB2 MTMR2 SLTM FAM3A TCN2 KLHL3 RAB14 ADRB1 CNPPD1 MYO6 HIPK1 EIF2S3 PDCL KCNAB1 OR2I1 IFI44 LMNB2 ZNF543 TBL1XR1 GPR27 RGS20 XCR1 PRSS12 TFB2M SLC24A1 APOBEC4 CCNE1 COL1A2 C15orf62 RMI2 DRAM2 RNF122 AP3M1 INHBC PPT1 ZNF677 C1orf115 CCDC107 MARCHF8 STXBP6 CD226 SLC47A1 ZDHHC2 CPEB2 DNAJB13 DNAH12 RPH3A CHST15 DUS4L SLC71A2 BLID LMOD3 TMEM178B RNF149 XPR1 ZRANB3 ABCE1 DCAF4L1 PIAS2 PCDHA2 COL12A1 ZNF559 TNFRSF13C CCDC40 ALOX15B PIK3AP1 ZNF800 CXCL2 GEMIN4 TRRAP TNFSF4 TYW3 MRPS5 NNT LYZ DYNC1LI1 AIF1 PCDHA9 MAP4K4 INPP5F SNAPC1 ANKRD27 NFATC2 FIGNL2 KRT19 FOXD4L6 APOBEC3H PFDN1 TMOD1 OR9G1 GPR83 TOMM20 KRTAP5-6 HOXC13 ZNF622 SEMA4D MGAM UTP23 LMTK2 ARMC6 B4GAT1 CFAP54 CNDP2 LENG9 SPRED1 AIPL1 CIP2A RASEF SRGAP2 RICTOR TBL1X SUSD4 CDH8 TLNRD1 FBXO22 EGLN1 USP9X PRUNE2 IAPP MRPL36 SERPINC1 TIMM8B ATMIN CHFR DOK4 SOSTDC1 CHD4 SLC5A9 FARSB TRIM52 ABRACL TMA16 MIA3 NBR1 MMAA RBM12 FAM169A CTXN2 EEF1AKMT1 TCF19 GPRIN1 EMG1 STX11 LRP8 RNF7 CTNND2 BCL6 STRC FNBP1L MAGOHB MED1 WDR86 ELOVL1 PDCD5 SLC30A9 ETV6 USP42 U2SURP MTF2 NPVF ANKS4B AHCTF1 TEX2 ZNF713 STRADA UQCC4 FCHSD2 ZNF717 ZNF302 ZNF507 UGT3A1 TSPYL6 SIGLEC11 RILPL2 TMF1 TRPM3 GALNT15 GALNT10 TMX1 SEBOX CCDC59 FAM76B SDR42E1 IGFBP7 PTPN12 ZMAT2 PCDHA10 UBLCP1 PELP1 LSMEM1 TNFSF15 CHN1 HJV KATNAL1 ENAH SERINC4 FYTTD1 RASAL2 COL27A1 SMIM10L1 CHP1 SURF6 KLHL31 ARHGEF18 LDAH ZCCHC14 TMEM43 PDE4DIP AADAC DDX10 INSYN2A CORIN EEF1E1 GTF2H3 ERRFI1 BMP10 PUM3 DLG3 PALMD TASOR ETV1 CCNA2 SORD DLAT BRAF RAD23A CTXND1 PTPRO RBBP8 LRP2BP SLC6A3 TSC22D3 TXNL4B YAF2 SEMA6C SNX27 OR10T2 MYOT BMAL1 PRSS23 ADAM12 PLCG1 MYH3 AKAP7 JPH2 TFEC ZNF451 PRPF18 CYBB TMEM151A PYGO1 BRWD3 GPR179 POP1 SIRT5 ANKHD1 GPC4 ASB1 VEGFB MRPS23 ITPRIPL2 NOLC1 SDHD PCDHA11 HACD4 SUPT3H SPARCL1 DENND10 CBL TLR5 IL6ST GLCE PHF24 SART3 C13orf42 TMEM263 PPP2R3B MAK FCGR1A CDON C2orf69 MRPL46 EML5 ZNF146 SH3D19 HIPK2 PFN4 OTULINL RHOU CXCL1 TAF2 OPA1 NIPAL2 PRELID3B WWTR1 LRP10 NEU3 SNX16 AURKA OR5M1 BMI1 RNF207 SNRPG YWHAZ MIER2 AGR2 ALG11 DPF3 ITGB5 SNTA1 ADIPOR1 PDHA1 VDAC1 RHOBTB3 SLC7A6OS COL9A1 SPRN PNN SRP19 DMRT1 ICMT TMEM168 MED17 CEP250 FAT2 ASCC1 TMPRSS11D CIMAP1C KCND2 ARAP2 RYK OR52E8 SLC4A8 STAU1 SRRM3 UBE2E3 TFE3 TCP11L2 ARVCF VDR ITGAD FAM117B SP3 CAP2 IRAK1BP1 HSPB7 RLN2 XIRP2 GPR55 ACAD10 THTPA LILRB4 MCM6 SLC24A5 BCLAF1 BRD10 SMIM13 VKORC1L1 CMTM4 FLOT1 NR2E1 HHIPL1 SPATA6 PTDSS1 TYRP1 RPS6KC1 LHPP PSG4 RAG1 DUSP1 KLHL22 G3BP1 WNT5A DCT CRTC3 SUCNR1 EIF3G NECAB1 ETFDH ALOX15 ZW10 SOCS5 C1orf198 CYP20A1 TMEM52B PHACTR1 CLIP4 TRIM73 EPHB1 ZC3H15 NDUFB4 TAF9B PCED1B COL8A2 FPR1 GLUD2 DSE RCN1 GOPC IFIT1 AMMECR1L TBCA SEC14L3 LTB4R MRTFB HIRIP3 STON2 MOGAT2 CDH2 TIPRL MTMR10 VPS11 USF3 GABRB1 IKZF2 TBX5 MYSM1 HSPA4L ARMC7 ALDOB NRIP1 VWDE MAP10 LRCH4 PRTG MS4A4E NT5DC4 SELENOP WDR91 GLI2 H2AZ2 HSBP1L1 WDR48 C1QTNF3 ORC1 UFM1 SGK3 NSA2 PCDHA12 RABEP1 ZNF611 GINM1 APOB ANKRD13C ZNF346 ZFP42 CELF5 ZBTB24 MAL2 RPTN PPM1M FUT4 VWC2 MYO1C STARD7 MTMR4 IGF2BP2 NR4A3 LBR PNPLA5 RAB42 ADGRF1 PDCD10 MARVELD3 FOXP3 TIMM23B OR52E5 DICER1 PSTK SNX22 ABHD17B ROS1 RSAD1 NSDHL STX3 SRSF3 HOXB4 FNDC3B PSMC6 EIF3M C11orf58 PDHX MPZL2 SPATA3 FGF2 PFKFB3 CRH EMILIN2 C22orf42 MAF ZNF418 TPD52L2 NOVA1 DPY19L3 CXCL17 IER3IP1 TBX15 STBD1 SLC20A1 ZNF649 MYMX ERVV-2 FABP2 TMEM123 FNBP4 CYTH1 HEATR1 PANX1 MTFP1 PYCARD DSCC1 ZNF665 CXCR2 PCDHB15 SAMD7 SLC52A1 LILRB3 ARPC5 MATR3 PCDHA1 RAG2 RAB27A CLCN3 COMMD4 WNT11 MEF2A PPP1CC DCAF8 F2RL1 FOXI2 ELOVL6 PGRMC2 POMZP3 OTP RP2 OR1I1 RUFY1 ACTN2 SOX5 SH2D3A GMNC YBX1 IARS1 CCSER1 GPC6 DDX18 PCYT1A NUDCD2 IL4R MPRIP SPOP EIF4A1 OR52I1 OVCH2 CTSO VSIG10L SSTR3 TNIP1 SIPA1L2 FIBIN AUTS2 TXNDC12 DMTF1 CLCF1 HIP1R HACE1 ZNF287 BCL11A HSPB3 MINDY3 ARL5A TPM1 PIK3CG FBP2 ERCC4 VRK1 TNFRSF8 PRKAA2 EGR2 MEFV LURAP1L POFUT2 HS3ST4 VNN1 LRRC19 OPN1MW3 EXOC3L2 UCP3 PYROXD1 ABITRAM SERF2 RELCH UBE2W RIMS3 NYAP1 NXNL2 NFYB NFKB1 PCSK6 CDK2AP1 TBC1D1 PRDM4 ABHD5 ILF3 PPFIA1 FCF1 PABPC5 HUNK ST18 CSNK1A1L ABCC3 ZNF470 ELP3 ZNF578 NBPF12 TRIQK CYP7B1 HOGA1 LYSMD1 LDB2 C9orf40 PRKD1 TCOF1 C18orf54 KIAA0408 SLC9A1 FAM133A HFE PLEKHH1 MLANA TSHZ3 SMU1 NMRK1 FBXL17 TMEM87A AMMECR1 GABRE SGSH NOA1 ANKRD28 NECAB2 AFG1L UBE2E1 E2F6 MAZ STAT6 PRAF2 SRD5A3 SELENOK IQCK GPR15 OR51D1 MS4A7 CTSS UGP2 MBTD1 ATG12 SLFN5 ARL5C
Column: Table2.XLSX-tRF-1-28-Val-CAC-2-GeneSymbol
Caption: Click here for additional data file

Genes (1285): FNDC9 ACVR2A CSTF1 ERMAP SLC7A2 ARL15 EIF4E3 ITGB6 RIOX2 TMEM170B GNB1L FSD1L SH3KBP1 SYN3 SHPK CERS3 ZNF518A NRP2 TAP2 PALMD MCM8 RFT1 ZNF319 C12orf76 GLRB RALBP1 RNF170 SHROOM2 BTLA SPATA12 GRIA2 TRIM58 GBA1 ANO3 UTS2R ICMT MRPL46 CHRNA10 PRSS23 SCOC DENND3 ARRDC2 SHISA7 ZNF695 RBM33 FGF5 SSR1 ARK2N SLC1A3 PPP4R3C SPIDR AP2A2 FAM81A LMO4 DDX51 SCARB2 PDP1 SHISA3 C6orf62 IMP4 CST3 IL2RB STRIP2 HMGA2 TCTN2 WDR11 PDE1C ZNF429 SUSD5 CCDC171 SURF6 KCNJ13 PPIF ZMAT3 CD69 GIGYF2 MYO5A WNT9A SUGP2 SLITRK2 XPNPEP2 SBSPON GSPT1 RIGI INA WLS SH3PXD2B SPINT2 SLC45A3 CTNNBIP1 OR51I2 BMS1 SLC22A1 CDADC1 HDAC4 ANGPTL2 UPK1B PSMA2 CYCS EID2 ATE1 TUBB2B YBX1 TADA2A SLC26A4 NSUN5 HECTD4 NUP37 MARK4 GRK7 RPL32 F2RL2 TRPV2 CA12 TMEM231 MAP2 COX7B ATP2A2 RPS3 HNRNPLL PSD3 BSPRY MMP24 ATAD2 HOMEZ SLC22A10 LSM1 ARFIP1 SCG3 ZFAND1 RBM26 YAF2 TMX4 CALCR NCKIPSD COL4A1 NHS DDIT4L C1QTNF3 GALNTL6 PCK1 TRMU AMIGO2 OR2AT4 CASC3 FGF2 NEXMIF KCNA4 MMUT TOR1B ODAPH FCMR ZFTA PML DSC2 NOC3L VPS13A ZNF629 DDHD1 SATB2 PIP4P2 NHLRC1 PLA2G2F CYSLTR2 B3GALNT2 CEP350 TMEM18 SLC7A7 TTLL9 WDCP SPATA17 SOAT2 SYS1 CCL18 ZNF800 RAB8A GPR68 ANKRD1 OTOP2 CD53 MAML3 YEATS2 ZNF689 GABRA4 APOBEC3G ZNF431 BICRAL LYPD5 SEL1L SPEM1 EGR2 WDR59 LONRF1 MAP1LC3B BMPR1A GLI1 SETD2 C18orf32 VCL KIAA2012 BCL2L1 GALR2 SREK1IP1 SSBP2 ZNF681 HECW2 PITPNA SLC35B2 CCL22 GPD1L TOX3 LY86 MAGI2 CEP72 AMZ1 PCSK1 KCNJ5 SRI OPA1 OR1E1 ANGEL2 ZNF441 MRPS14 OR8H2 NOSTRIN ABHD5 LSM8 SLC30A3 ARL17A SETD1A POLE3 IKBKE CSRNP1 ATP2B3 PTPRD NAGLU ARC UNC5C SLC9B2 TRIM27 PXK DCBLD2 SMAD2 MX1 PURG LCE2A MYH11 TTC39A LPCAT1 GRM1 KCNK1 GPR174 OGFOD3 KRABD2 GOLGA8A AVL9 ZNF717 ITM2B SIGMAR1 COG8 PWP1 ZC3H10 SSR3 APCDD1L KLHL7 MX2 MSX2 TRIM24 XRN1 UVSSA UBR2 SEC14L6 ZNF528 RABL2A LRRC20 RASSF7 L1TD1 MAP4K3 NLGN4X TECTA TOX4 ZNF845 TREML2 ACO1 SCAMP1 MGAT3 LCN10 SDCBP2 SOX1 LYRM7 SNX18 POLR3K FEM1C NAALAD2 ZNF280C ZNF770 RHBDL3 AKR1B15 GMNC SDHA RNF112 CBX2 KLK7 FLT3 GPX2 WNT7A MYO1E FRMPD4 EEF1A1 GPC6 FYCO1 ZFHX4 NR5A2 WWOX TEDDM1 LAMTOR3 TAFA1 COL9A1 GATA5 HYAL1 MCM6 LMAN2L COPZ1 ABHD15 ZBTB7C FBXO40 THBS1 PTGR3 MAPK4 DCAF11 ZNF90 NOCT ZNF711 NAA30 RPS14 CRADD SKA2 SCIN AKAP5 TTPAL NDUFA10 GPATCH11 WARS2 MARCHF8 TMEM150C GPR4 OR4C11 AHR GPD2 FAM32A SLFN5 ELOVL6 C2orf72 SLC30A5 ZNF83 CCDC160 RAB18 TCF19 ERG28 CCN2 MSI2 ENTPD1 SNAP91 ADAMTS19 ADGRL4 MTNAP1 GSTCD HTRA2 CALCB TF DAPK2 NMRK1 CD180 HSD17B12 ZFR SOWAHD WFDC12 ATP10B TNFRSF9 MUC15 KLHL6 ANKRD13A SMG6 OR56A3 OAS3 HJV ZNF714 GNGT2 SERF2 ACOT11 EIF2AK1 STX18 POLR1E MGAT4A IL17RD CD226 TERT FLYWCH1 TRIM9 SOD1 CCNDBP1 ILF3 MPP7 REEP3 KHDC4 JCAD B3GAT2 TRIM26 ATP5MG TMEM131 TNS3 RBMX SLC44A1 MCM9 KLHDC2 C9orf152 ATG2B SNRNP25 LDHB RASGEF1A CNGA4 STARD5 KCNK17 C3orf80 FSTL1 CIMAP1D SLC25A30 GNAZ PPP1R12A SLC34A2 CNTN1 G6PC2 PCNX2 TEP1 ATCAY XK TRAK2 SMTNL2 MRPL47 LIMCH1 CREB5 UTP20 SYNDIG1 ADI1 ZGPAT HIF1A RBSN ATXN7 ZNF37A DYNC1I2 CRISP3 PPP3CA WDFY4 VPS37A COX11 PDK3 KLHL12 TSN TPRKB MACO1 ZNF773 BLOC1S2 OSBPL2 UPF3B SEMA4C PPIC TMEM41B AKAP19 OSBP2 RPS28 KPNA4 DOCK8 ILDR1 TRIO ERN1 KLF8 N4BP2L1 CUTC ASL STN1 ASXL2 PLEKHA2 KCTD18 CYP7A1 CSKMT CAB39 CCR2 CHRND GABPA NYNRIN BIRC5 CDC42BPG ACAD9 CYFIP1 UFL1 OR5H14 TTC39B ADAM12 SYNPR HTR2C MCIDAS HBP1 CEBPD TFR2 ZSCAN25 TUT4 EEF2KMT SLAMF1 COMMD2 SLC39A14 SDR42E1 ZNF169 PDE8B CCBE1 SOX7 POPDC1 SV2B UTRN WBP2NL HLA-DRB1 DDR2 TOMM40L LAMTOR1 ACP7 TPM1 LIMA1 FTSJ1 DMAC2 POLE4 ZDHHC23 TEKT1 HDAC2 ZRANB1 RPS15A FASTKD5 PLN TRPC5 ZNF257 PBX1 URB1 FANCA SPSB4 AMER1 COX16 MLH3 GOLGA8T USP25 FSHB VNN1 DSC1 SFTPA1 GINS2 SLC25A2 KCNK6 BHLHE22 SYNE3 F8 SLC4A9 PRKN AZGP1 SH3GL2 CHRNA5 RAB2B CDX4 FAM169A ALG1 SMU1 ALG2 TP53RK ILRUN CDS1 STX11 ABCC6 ZNF215 GMFB ZNF708 NOX5 OSTC LIF KIDINS220 TMEM260 MTCL1 ELOVL7 TENM4 CORO7 JMJD7-PLA2G4B DNAJC19 ENY2 CYP26B1 UBE2S COL28A1 ZNF43 PIK3CG NDST4 ICA1L LRRC14B SIK3 COX6B1 NUP98 CNOT4 GCC1 ACER3 UBE2E1 MUC22 ETFA KDM5A ATP5PB TSPAN5 GABBR2 EIF4EBP1 ADPRH INSIG2 HLF RAB38 DLGAP1 PPIP5K1 MRPS2 PRRX1 LOXL2 AFF3 FRMPD2 PPM1L TMEM109 KLHL14 AMMECR1 CGNL1 IL2RA TMEM242 ZNF852 PNMA1 CYP2C8 FMN2 FLACC1 BRAF OR8G1 TRAPPC8 HOOK3 WDR33 IFI44 CENPA KLF7 MTR LEPROTL1 SSH3 C1orf50 RHBDD1 COBL STAM OR52K1 DDAH1 TANGO6 ZIK1 TMED9 ULK1 PPP1R9B NECAB1 NIPSNAP3B CAMSAP2 FAM47E USH2A SNRNP200 MFSD6 HRAS ZNF75A STK3 SLC17A6 DTHD1 NXPH3 SH3BGRL2 OR2T10 JAKMIP3 PIM2 RAB27A SNF8 NOTO PAPOLG SUPT16H EML5 IFFO2 MAPK14 P4HA1 DMPK SMYD1 HEATR5B HACE1 USP51 TRIQK FOXN2 CHST4 FAM184B PRSS16 PIK3R3 KCNE3 ZNF302 ADAT2 HSF5 PEX19 GLIS1 SHMT2 RPS6KA2 NMUR1 DCAF4L1 GEM PTPN2 MYOCD ALKBH4 BEST1 LRRC55 RPUSD4 RNF13 CFHR5 BYSL FEZ1 PCMT1 KCNG3 DDX24 SHISA6 WNT16 PPARGC1B TXK MRPL17 SLC35D3 SAMD5 SYDE2 ZSWIM5 VAT1L SYAP1 CRP MAP2K4 SUN1 BRWD3 POLK TMEM209 VAMP1 RABL2B TMEM215 POLR3H PRR15 RTF1 ALDH7A1 NFKB1 ZFAT TSPAN11 SLC2A9 ITGB5 SLC5A9 CDA ZNF677 DNAJC5G SNRPB2 BASP1 UFM1 THAP2 TLR7 EBF3 VIPR2 TOGARAM2 MEST CEMIP ADCY9 GIMAP2 SGK3 MRPS18C BDNF AADAC DLST BEND7 ZNF140 ANXA7 ANKRD13C CPEB4 MRPL45 GBP6 DNAJB9 SETD9 RSU1 HSPA13 DZIP1 CDX1 ZNF100 BCDIN3D CARNMT1 ADAM17 TAGAP GINS1 SPMIP4 TXNDC16 SECISBP2L APLN PARN MPP3 FAM111A GPR88 CHML OGDH THUMPD1 MINDY2 HERC4 EPC2 TAC4 LIPA CSE1L DRAXIN EIF3H SMIM30 UBE2Q1 RAD51AP1 CLYBL TBC1D22B TSBP1 ADCYAP1 ANKRD26 MDH1B TPRX1 RIMKLA ZNF28 PEX1 DCAF17 TAOK1 PCDHB13 KCTD11 MACIR ATF7 GPLD1 ZMIZ1 ZNF608 SAP30BP CCDC191 GFER PGM2 CNOT10 PNRC1 GLUD2 OXER1 ATG7 TRAT1 PIPOX NUDT16L1 DSE OTUD6A KIT GPR161 CLIC4 SCART1 GON4L ZNF239 GPX3 RAB35 RABL3 KCNA7 NXPH1 RNF181 DDTL OGN SP140L SLC25A15 SGK1 ZNF34 PAAF1 SRCAP PROX2 TMEM44 ILDR2 HLA-E ZNF287 ASIC2 AKR1E2 SHTN1 EMX1 SLC6A12 TFPI2 PKIB MTMR4 ZNF250 WDR37 DUSP22 CDH19 ABCA6 UBE2E3 OAF RSPO3 GPR63 PRSS35 ZNF780B CCNA2 RSRC2 VEPH1 PM20D2 HUNK CYB5B ECT2 ALG6 FCRL6 TXNRD3 SMG1 NCAPD3 SNAP23 ADAM20 S100A7A ZNF813 SERINC4 BNIP3L TIMM8B ADAM28 TAF8 PCDHB11 ADH1A GLRX MTRF1L ARSJ IL18BP CUX1 IGF2BP3 PKHD1 NATD1 TBC1D2B GDF5 ASF1B GSTM3 SIX4 TANC1 ZNF519 CCR7 FBXL2 BOC RAB9B PPP4R3A GTF2H2 GHDC NLRP3 AK2 METTL24 PANX1 TENT4B VMP1 PLD5 GIN1 PRELID2 MINDY3 ZBTB8B GPRIN1 CRB1 STX17 CXCL14 HEATR1 NUBPL NIPSNAP2 ARSB PABPC3 LBP ZNF589 RASGRP1 CRISP2 CUEDC1 ADARB1 TTLL2 UBL4B CCDC59 APLP2 SLC6A15 CFLAR MAP3K7 PCDHGA8 PACRGL PPP1R26 RGS21 NUFIP2 ZYG11B LUZP1 PPA2 PTPN13 YIPF4 OTOGL VSIG10L DUXA ZBTB38 WDR20 CNOT7 GJA1 GBP2 SP140 FTSJ3 DCP2 EPB41L3 PDS5A PMP2 IGFBPL1 FHDC1 ERCC8 ADIG DIRAS2 SLC25A43 NUP214 PELI1 UBE2K TGM4 KCTD6 SFXN1 SAV1 ZNF836 RAB26 IFNW1 SRFBP1 OR9Q1 TMEM207 LRRC56 TMEM178B MSTN RFX5 ANKUB1 JTB GOLGA8B RBMS2 ZNF747 DIAPH2 DUSP28 ITGB3BP PGCKA1 A1CF SEMA6D ARHGEF6 TSNAX INTS8 SYK TMEM33 CCR6 ARHGAP18 RASGEF1B CBFA2T2 BSND ANK3 BAZ1B XKR5 AKAP11 DIS3 SLC13A1 UNC119B EMX2 WDFY2 SDHAF2 LRIG2 CCDC88A THAP1 MBNL3 DMRT3 ZSCAN16 OASL SEPTIN10 RUFY4 DIS3L2 ATP1A2 PROS1 CXCR1 OGDHL FOXN3 MAP1LC3B2 SLC2A12 AFP MEGF9 CEP68 DPY30 RRP36 CASQ2 ROBO4 STMN2 GPRIN3 STARD4 GNG2 TNIP1 BCLAF1 LYPLA1 SUMO1 OR7A17 RUNX2 CLEC12B CLEC3A CHST10 SDS SDHC CRNKL1 PRPF40A GNG10 E2F6 SPARC RGP1 UTP14C FEM1B MFSD2B ALOX5AP AKR1B10 PCP4L1 ARFGEF2 ABCC5 LSM14A FBXO47 NEBL ZNF430 FRA10AC1 TAB1 NTN4 GATAD2A TMEM40 TPP2 PRDX6 GOLGA8N GINS3 MIGA2 ATAD2B PKP2 RPS6KA5 SRM PMM2 TUBB6 EPB41L5 C19orf38 CBX3 CD2AP SLC30A4 LAMA4 SERAC1 PRSS56 NODAL PTCD1 ELOVL4 SLC17A5 CARD16 ACACA TGOLN2 RBFA CLEC4D LONRF3 RILPL1 EFHC2 RPAP3 TGM2 CNIH3 MSANTD4 SLC35E1 BET1L PCDH17 DNAJB2 OR2C3 DEGS1 LMBR1 CACYBP IMPDH1 RPL28 MEGF11 ASAH1 LIAS ITPRIPL2 SYNDIG1L TRPV1 DHRSX ACOT7 TCERG1 ORMDL1 CALD1 MTARC1 TENT5D ZNF136 H2BC21 KCNJ14 HNF4A CD300A RNF2 PGM2L1 ZNF587B MTUS1 TBX20 COL8A2 USP14 GZF1 KIF5A ESCO2 ROCK1 SSR4 FILIP1 EIF4G3 FMNL3 NALF2 SAMD9 PMPCB PPFIA1 VTA1 FUS TBL2 PHF5A EREG NECAP2 KLF2 PTPRF EXOC3 COL4A4 ATP5MF-PTCD1 ALCAM MAK16 GNS ST3GAL2 CXCR2 P2RX5 FBXW7 DAND5 ATL2 KCNQ1 SART1 PXMP4 CKAP2L ERG KLHL36 ST8SIA2 PRICKLE2 ADAMTS17 LYPD6 ARHGAP36 ZNF616 CDCA7 LURAP1 ADAMTS9 RAP1A PRDM16 TCIM PDCD2 NUDT9 ZNF749 CABLES1 MIEF1 POGLUT1 TIMP4 POC1B ANO10 AAR2 G3BP1 CDKN2D ANAPC1 ADA2 PLA2G4B OPCML MAP2K6 CLIC6 SLC2A13 HS3ST5 ANGPT2 GIMAP8 NFX1 RPP30 TNMD LEPROT ALG12 ENTPD5 DPH2 CPLX1 MT1A GOLGA8R MKS1 INSYN2A VPS13C PLEKHB1 C1orf115 ZSCAN12 RPL22 PABPC5 CRTAC1 BMP8A URGCP B4GALT5 TMEM181 BCL9L CRAMP1 NHLRC4 PCDH12 SIX1 OR2Y1 COQ6 ITSN1 DAB2IP SEL1L3 UBE2J1 TSLIG2 UBE2N TBC1D9 KERA WDR91 ACTR3 PROM1
Column: Table2.XLSX-tRF-1-24-Ser-CGA-1-M3-GeneSymbol
Caption: Click here for additional data file

Genes (319): PAPPA2 ACACB DNAJC5 SLC39A7 PARVA GTF3C3 C11orf86 SCMH1 SHC3 HAPLN2 PVR TIMP3 KLHL26 YPEL2 NLRC3 COL9A2 TARDBP ALAD CDON ACCS DIRAS1 MYADM RFLNA IFT140 SURF6 EXT2 SP2 PDLIM7 TIGAR BORCS5 ALDOA ZNF747 KMT5B CCDC9 MYPN NEU3 ASPA RNF141 ELAVL1 MAFK NLGN2 SRRM4 GPRC5C KIF18B PLAGL2 SPATS2 BSDC1 ADAMTS14 OTP PARD3B SLC35E3 TNPO2 ARHGEF12 TMEM26 NINJ1 SLC12A4 MPV17L2 METTL16 GSE1 FOXK2 TET3 ZNF45 SLC25A25 PPIP5K1 FASTKD2 FSD1 MAST3 PAX5 WWC3 LRRC8E SACK1E PDXK ARID5A PRELID1 OR2T29 ALG1L2 CCDC152 ALPG GRK3 CBFA2T2 GALNT10 IYD RNASEH2C MTX3 H2BC21 FARSB ABCF3 NRGN ARC ZNF550 MRC2 SASH3 SLC38A12 EFR3A SBNO1 SPATA31D3 CABLES1 C20orf144 SH2D3A ST6GAL2 NPBWR1 RHOF HEBP2 CDK9 TAF1B HDAC5 MAPK8 ADH4 NUP155 NADK FRMD4A PLLP HBP1 BAIAP2L1 RAB42 WDR7 VSIR GANAB CSNK1D OGDH CCSER1 MAP4K4 SDC1 SPTBN4 CENPO PRKX TKFC ARF1 MKLN1 KLF16 UPP2 TNS1 BRSK2 SPATA2 LITAF CCNL1 AKT2 RNF213 OTUD3 OR2A5 GRAP2 ST8SIA2 ZDHHC5 SMIM10 ANAPC1 ALDH3B2 KIF1A ALG1 LGI4 MSI2 TMEM185B ST6GAL1 ZNF471 COX7C MAML3 RC3H1 DGAT1 MEFV DUXA ZDHHC22 NID1 GVQW3 COL7A1 ZNF839 GTF3C4 FBXL3 NIPAL4 PTPA MX2 DYNLL2 PSCA PSMG3 POU3F3 GRIN2B OS9 ABHD4 RS1 CD4 BNIP3 DDX56 SIGLEC11 PRAF2 ZFHX2 PUS7L DHX37 PRKAB1 NKAP NPHS2 WIPF2 CPT1A KBTBD11 TAF3 ZFYVE1 DNAH9 ADGRE5 RTL5 SLC25A47 GAN IL17RD HCFC2 PACSIN2 SFXN5 TMC5 AMMECR1L FAM20C CPN2 SLC25A4 GPR55 PIANP TRAM2 CYTH3 POPDC1 TSC22D4 GTF2H5 BRF2 ELF4 PIMREG CSNK2B HIC1 VSIG10L2 DNMBP MTCL2 PFAS SF3B3 NMNAT2 ZNF740 PUM3 ANO10 PELI3 VPS18 ASPHD2 ACOT9 ACTN1 SPATA13 KXD1 CHLSN ZFP69B MEAF6 MAP1LC3A RAVER1 MYL9 EIF3M GRK5 TCF25 CYLD TIAL1 PKD1 CTC1 CLSTN1 ESYT2 ZNF277 MYL3 HARBI1 GLDC GPC2 SPRY4 VIPR2 GNAL NPHP1 OAS3 EPOP PPP6C SIGLECL1 MOB3B S100A16 PRDM13 MED14 LRATD2 BRS3 SPDYE16 KCNK10 CAD XCR1 PCARE UGT2B4 ARRDC5 ZNF611 HSBP1 IMP4 TUBB1 ECT2L NDUFA10 TOP3A KLF3 COL28A1 PCGF2 RPS6KA2 SLC8B1 VPS13D SLC29A4 NEURL4 WDR4 INPP5F KPRP SBK2 FAM53B SLCO2A1 GUF1 TPRX1 EVX2 CPA4 SDK1 MXRA8 TUBGCP3 FAM131B ZNF652 CD59 BAK1 TTYH2 RBAK-RBAKDN GNA15 SPTB RPL10A FSIP1 GREM2 SPC24 SHROOM4 AP5M1 H6PD
Column: Table2.XLSX-tRF-55-76-Arg-ACG-1-M2-GeneSymbol
Caption: Click here for additional data file

Paper: PMC8722782
